Source: Rummagene, which extracts columns of genes from supplementary tables. Genes are given as human symbols even where the study used another organism, and not in the table's order.

Genes (6): CYP11A1 CYP11B1 CYP17A1 CYP21A2 MC2R SULT2A1
Column: jc.2018-01759.nxml--Antibody; jc.2018-01759.nxml--Unnamed_0
Caption: level of expression were evaluated according to a predefined scale and are summarized in **Table 3**  Analysis of Adrenal Zone-Specific Protein Localization and Level of ExpressionGW: EnzymeCYP11A1CYP17A1SULT2A1MC2RCYP11B1CYP21A23β-HSD1/2

Paper: PMC6456011
